Gene lists read by software from the paper's tables and supplementary files (Rummagene). Names were converted to human gene symbols, whatever the organism studied; row order is not kept.

Genes (20): NQO1 MMP12 SPINK1 MMP9 CP CLDN3 SLC7A5 DSP S100P RAMP1 MMP1 COL3A1 CEACAM5 MMP7 COL11A1 MDK POSTN TOX3 ZWINT FAP
Column: ol-16-01-0123.nxml--ID
Caption: MMP9 and MMP12 were clustered into one group with a number of other DEGs (**Table I**)  List of genes clustered with MMPsRAMP1FAPCLDN3CPZWINTMDKMMP9COL3A1COL11A1TOX3GABBR1 UBDMMP12POSTNSPINK1NQO1SLC7A5MMP7MMP1DSPCEACAM5S100P

Paper: PMC6006458
